Paper: PMC11407495
Source: Rummagene, which extracts columns of genes from supplementary tables. Genes are given as human symbols even where the study used another organism, and not in the table's order.

Column: JMedLife-17-564.nxml-Table_1-Gene
Genes (8): BRCA1 BRCA2 MLH1 MSH2 MSH6 PMS2 PTEN TP53

Column: JMedLife-17-564.nxml-Table_2-Gene
Genes (9): BRCA1 BRIP1 MLH1 MSH2 MSH6 PIK3CA PIK3R1 PMS2 TP53
